Source: Rummagene, which extracts columns of genes from supplementary tables. Genes are given as human symbols even where the study used another organism, and not in the table's order.

Genes (14): KLF14, KLF3, KLF4, KLF10, KLF5, KLF2, KLF17, KLF7, KLF13, KLF8, KLF1, KLF9, KLF15, KLF6
Column: 12935_2024_3369_MOESM6_ESM.xlsx-univariateCox-gene

Paper: PMC11106939
